Paper: PMC12232555
Gene lists read by software from the paper's tables and supplementary files (Rummagene). Names were converted to human gene symbols, whatever the organism studied; row order is not kept.

Column: pnas.2424534122.sd01.xlsx-Table_S1-Unnamed_0
Genes (1386): A2M ABCA1 ABCA10 ABCA6 ABCA8 ABCA9 ABCB1 ABCC1 ABCC9 ABI3BP ABLIM1 ABLIM3 ABTB3 ACACB ACER3 ACOT11 ACOXL ACSL1 ACSL4 ACSM3 ACSS3 ACTA2 ACTC1 ACTN1 ACTN2 ADAM12 ADAM19 ADAM28 ADAMTS12 ADAMTS9 ADAMTSL1 ADAMTSL3 ADAP2 ADCY5 ADD3 ADGRB3 ADGRE2 ADGRE5 ADGRF5 ADGRG6 ADGRL3 ADGRL4 ADK ADPRHL1 ADRA1A AFAP1L1 AFDN AFF1 AFF2 AFF3 AGAP1 AGK AIG1 AKAP13 AKAP6 AKAP9 AKNA AKT3 ALCAM ALK ALOX5 ALPK2 ANK2 ANK3 ANKRD1 ANKRD11 ANKRD12 ANKRD28 ANKRD44 ANKS1A ANKS1B ANO2 ANO5 ANTXR1 AOAH AOPEP AP1S3 AP2A2 APBB1IP APBB2 APP ARAP2 ARB2A ARHGAP10 ARHGAP15 ARHGAP18 ARHGAP21 ARHGAP22 ARHGAP24 ARHGAP26 ARHGAP29 ARHGAP31 ARHGAP42 ARHGAP44 ARHGAP6 ARHGEF17 ARHGEF18 ARHGEF28 ARHGEF3 ARHGEF6 ARHGEF7 ARID1B ARID5B ARL15 ASAP1 ASAP2 ASTN2 ATG7 ATM ATOSA ATP10A ATP1B3 ATP2A2 ATP2B1 ATP6V0A2 ATP8B1 ATP8B4 ATRN ATXN1 AUTS2 BACE2 BACH1 BACH2 BAG3 BANK1 BAZ2B BCAS3 BCAT1 BCL11A BCL11B BCL2 BCL2L11 BICC1 BICD1 BLK BLNK BMP2K BMP5 BMP6 BMPER BMPR1A BMPR2 BMX BNC2 BTNL9 C7 CACNA1A CACNA1C CACNA2D1 CACNB2 CADM1 CADM2 CADPS CADPS2 CALCRL CALD1 CAMK1D CAMK2D CAMK4 CARD11 CARMIL1 CASK CASP10 CASQ2 CAV1 CBLB CCDC102B CCDC141 CCDC3 CCDC80 CCDC85A CCDC88A CCDC88C CCDC91 CCL3 CCL4 CCND3 CCNY CCSER1 CD163 CD163L1 CD22 CD226 CD247 CD34 CD36 CD38 CD44 CD74 CD83 CD86 CD96 CDC14A CDC42BPA CDC42SE2 CDH11 CDH13 CDH19 CDH2 CDH5 CDH6 CDIN1 CDK14 CDK15 CDK17 CDKAL1 CELF2 CEMIP2 CENPP CEP112 CEP128 CEP85L CERS6 CFAP54 CFH CFLAR CGNL1 CHD9 CHL1 CHODL CHORDC1 CHPT1 CHRM2 CHST11 CHST15 CHSY1 CHSY3 CIITA CKMT2 CLEC2D CLIC4 CLIC5 CLMN CLNK CMIP CMKLR1 CMTM8 CMYA5 CNOT6L CNTNAP2 COBL COBLL1 COL12A1 COL15A1 COL18A1 COL19A1 COL1A1 COL1A2 COL21A1 COL24A1 COL28A1 COL3A1 COL4A1 COL4A2 COL4A3 COL4A4 COL5A1 COL5A2 COL5A3 COL6A1 COL6A3 COL6A6 COL8A1 COLEC12 CORIN CPA3 CPE CPEB4 CPED1 CPM CPPED1 CPQ CPVL CRADD CREB3L2 CRIM1 CRISPLD2 CRTC3 CRYBG1 CSF1R CSF2RA CSGALNACT1 CTDSPL CTNNA3 CTNNB1 CTNNBL1 CTNND1 CTNND2 CTSB CTSC CTSS CTTNBP2 CYBB CYP2E1 CYRIA CYRIB CYTH1 CYTH3 CYTIP CYYR1 DAAM2 DAB2 DACH1 DAPK1 DAPK2 DCBLD1 DCC DCLK1 DCN DCP1B DDR2 DENND1A DENND1B DENND2A DENND4A DENND5B DES DGKB DGKD DGKG DGKH DIAPH2 DIP2B DIP2C DIPK1A DIPK2B DISC1 DLC1 DLG2 DMD DMXL1 DMXL2 DNAAF9 DNAJB1 DNAJB6 DNAJC1 DNM3 DOCK1 DOCK10 DOCK11 DOCK2 DOCK3 DOCK4 DOCK5 DOCK6 DOCK8 DOCK9 DPF3 DPY19L2 DPYD DST DSTN DTHD1 DTNA DYNC2H1 DYSF EAF2 EBF1 EBF2 ECHDC2 EDA EDNRA EEPD1 EFNA5 EGFL7 EGFLAM EGFR EHBP1 EIF2AK3 EIF4G3 ELK3 ELL2 ELMO1 ELN ELOVL5 EMB EMC10 EMCN EML1 EML4 ENG ENPEP ENPP3 EPAS1 EPB41 EPB41L1 EPB41L2 EPB41L3 EPB41L4A EPHA3 EPS15 EPS8 EPSTI1 ERBB4 ERC1 ERG ERN1 ESR1 ESRRG ESYT2 ETS1 ETV6 EVA1C EVI2B EVL EXOC4 EXOC6B EXT1 EYA4 EYS EZR F13A1 F8 FAAH2 FAM107B FAM110B FAM13A FARP1 FAT1 FBLN1 FBLN5 FBN1 FBN2 FBXL7 FBXO40 FBXW7 FCHO2 FCHSD2 FCRL1 FCRL5 FER FGD2 FGF1 FGF11 FGF12 FGF14 FHIT FHL2 FHOD3 FIGN FILIP1 FKBP5 FLI1 FLNA FLNB FLRT2 FLT1 FMN1 FMNL2 FMO2 FN1 FNBP1 FNDC3A FNDC3B FOXN3 FOXO1 FOXO3 FOXP1 FOXP2 FREM1 FRMD3 FRMD4A FRMD4B FRMD5 FRY FRYL FUT8 FYB1 FYN GAB1 GAB2 GALNT17 GALNT18 GALNT2 GARRE1 GAS2 GAS7 GATA2 GATA4 GBF1 GBP2 GCNT1 GFOD1 GHR GINS3 GJC1 GLCCI1 GLI3 GLIS3 GMDS GNA12 GNA14 GNAI1 GNAQ GNG2 GNG7 GNLY GNPTAB GPBP1 GPC5 GPC6 GPHN GPM6B GPR155 GPRIN3 GRAMD1B GRAP2 GRB10 GRB2 GRIK2 GRIK4 GRIP2 GRK3 GRK5 GRM8 GSAP GSE1 GSN GUCY1A1 GUCY1A2 GUCY1B1 GULP1 HACD1 HAVCR2 HCK HDAC9 HDC HDLBP HECW2 HEG1 HELZ HERPUD1 HIP1 HIPK2 HIVEP2 HLA-DPB1 HLA-DQA1 HLA-DQB1 HLA-DRB1 HM13 HMCN1 HNMT HNRNPC HOMER1 HPGD HPGDS HRH1 HS2ST1 HS6ST1 HSH2D HSP90AA1 HSP90AB1 HSP90B1 HSPA12A HSPA1A HSPA1B HSPA4 HSPB1 HSPD1 HSPG2 HSPH1 IFI16 IGF2R IGFBP7 IGSF21 IKZF1 IKZF2 IKZF3 IL12RB2 IL18R1 IL18RAP IL1R1 IL1RAPL1 IL1RAPL2 IL6ST IL7R IMMP2L INPP4A INPP4B INPP5D INSC IQCB1 IQGAP2 IQSEC1 IRAG1 IRAK3 IRF4 IRF8 ITCH ITGA1 ITGA11 ITGA4 ITGA6 ITGA8 ITGA9 ITGAL ITGAX ITGB8 ITK ITPR1 ITPR2 ITSN1 JAK2 JARID2 JAZF1 JCHAIN JMJD1C JPH2 KALRN KANK1 KAZN KCNMA1 KCNMB2 KCNMB4 KCNQ1 KCNQ5 KCNT2 KDM4C KDR KHDRBS2 KIAA1217 KIAA1549 KIAA1671 KIF21A KIRREL3 KIT KITLG KLF12 KLHL23 KLHL29 KLHL6 KLHL7 KLRD1 KLRF1 KLRK1 KNTC1 KSR2 KYNU L3MBTL4 LAMA2 LAMA3 LAMA4 LAMB1 LAMC1 LARGE1 LARP1B LCP1 LCP2 LDB2 LDB3 LDLRAD3 LDLRAD4 LEF1 LEPR LGI4 LGMN LHFPL6 LIFR LIMCH1 LINGO2 LMO4 LMO7 LMOD1 LMOD2 LNX1 LPAR1 LPL LPP LRBA LRMDA LRRC2 LRRC4C LRRFIP2 LRRK1 LRRK2 LRRTM3 LRRTM4 LSAMP LTBP1 LYN LYST MACF1 MACROD2 MAF MAGI1 MAGI2 MAMDC2 MAML2 MAML3 MAN1A1 MANBA MAP1B MAP2 MAP3K20 MAP4 MAP4K4 MAPK10 MAST4 MATN2 MB MBNL1 MBNL2 MBP MCAM MCC MCF2L MCTP1 MCTP2 ME1 MECOM MED13L MEF2A MEF2C MEI1 MEIS2 MERTK MFGE8 MGAT4C MGAT5 MGLL MICAL3 MID1 MITF MLIP MLPH MMP16 MOB4 MON2 MPP3 MPPED2 MPRIP MRC1 MROH7 MS4A1 MS4A2 MS4A4A MS4A4E MS4A6A MSI2 MSR1 MSRA MSRB3 MTDH MTSS1 MTUS2 MVB12B MYBL1 MYBPC3 MYCBP2 MYH11 MYH6 MYH7 MYH7B MYL2 MYL3 MYLK MYLK3 MYO10 MYO16 MYO18B MYO1B MYO1D MYO1E MYO1F MYO5A MYO6 MYOCD MYOM1 MYOM2 MYOM3 MYOZ2 MYPN MYRIP NAALADL2 NALF1 NAMPT NAV2 NAV3 NBEAL1 NCALD NCAM1 NCAM2 NCK2 NCKAP5 NCOA1 NCOA3 NDRG4 NDUFAF6 NEBL NEDD9 NEGR1 NELL2 NEURL1B NEXN NFASC NFAT5 NFATC2 NFATC3 NFIA NFIB NHS NIBAN1 NIBAN3 NKAIN3 NLGN1 NLK NLRC5 NNT NOSTRIN NOTCH3 NOTCH4 NPAS3 NPL NPR3 NR2F2 NR4A1 NRAP NRG1 NRG3 NRK NRP1 NRXN1 NRXN3 NTM NTN4 NTRK2 NTRK3 NUDT4 NUGGC NUMB NXN OBSCN OGT OPCML OSBPL10 OSBPL3 OSBPL8 P2RX1 P2RY14 P2RY8 PACRG PACS1 PACSIN2 PAG1 PALLD PALM2AKAP2 PALMD PAPPA PARD3 PARD3B PARP14 PARP15 PARP4 PARP8 PATJ PAX5 PBX1 PCDH15 PCDH7 PCDH9 PCED1B PCMTD1 PCNX1 PCNX2 PCSK2 PCSK6 PDE1A PDE1C PDE3A PDE3B PDE4B PDE4D PDE4DIP PDE5A PDE7A PDE7B PDE8A PDGFB PDGFC PDGFD PDGFRA PDGFRB PDK1 PDK4 PDLIM5 PDZD2 PDZRN3 PEAK1 PEBP4 PECAM1 PELI1 PELI2 PFKFB3 PGM5 PHACTR1 PHACTR2 PHF20 PHLDB1 PICALM PID1 PIK3AP1 PIK3C2A PIK3R3 PIK3R5 PIK3R6 PIM2 PIP4K2A PIP5K1B PITPNC1 PKD1L1 PKHD1L1 PKP2 PKP4 PLA2G5 PLCB1 PLCB4 PLCE1 PLCG2 PLCL1 PLCXD3 PLEKHA2 PLEKHA5 PLEKHG1 PLPP1 PLPP3 PLS3 PLSCR4 PLXDC2 PLXNA2 PLXNA4 PODXL POSTN POU2AF1 POU2F2 PPARG PPARGC1A PPFIBP1 PPM1H PPM1K PPM1L PPP1R12A PPP1R12B PPP1R16B PPP1R9A PPP2R2B PPP2R3A PPP2R5C PPP3CA PPP3CC PRAG1 PRDM1 PRDM16 PRDM2 PRELID2 PREX2 PRF1 PRICKLE1 PRIM2 PRKAA2 PRKCA PRKCB PRKCE PRKCH PRKCQ PRKD1 PRKG1 PRKN PRKX PRR16 PSD3 PSTPIP2 PTEN PTGES3 PTK2 PTK2B PTPN1 PTPN12 PTPN2 PTPN22 PTPRA PTPRB PTPRC PTPRD PTPRG PTPRJ PTPRK PTPRM PTPRZ1 PXDNL PYHIN1 PZP QKI RAB27B RAB30 RAB31 RAB8B RABGAP1 RABGAP1L RAI14 RALGAPA2 RALGPS2 RALY RALYL RAMP3 RAP1A RAP1B RAP1GAP2 RAPGEF1 RAPGEF2 RAPGEF4 RAPGEF5 RAPGEF6 RAPH1 RASA2 RASA3 RASAL2 RASGEF1C RASGRF2 RASGRP3 RBFOX1 RBFOX2 RBM20 RBM24 RBM47 RBM6 RBMS2 RBMS3 RBPJ RBPMS RBPMS2 RCAN2 RELN RERE RERG RESF1 RETREG1 RGCC RGL1 RGS13 RGS5 RGS6 RHBDD1 RHEX RHOH RHOJ RIN2 RIN3 RIPOR2 RIPOR3 RNF13 RNF130 RNF144B RNF149 RNF150 RNF152 RNF19A RNF213 ROBO1 ROR1 RORA RPS6KA2 RPS6KA5 RRBP1 RTN1 RUBCNL RUNX1 RUNX1T1 RUNX3 RYR2 RYR3 SAMD3 SAMD4A SAMHD1 SAMSN1 SASH1 SAT1 SBF2 SCFD1 SCLT1 SCML4 SCN3A SCN5A SCN7A SCN9A SDC2 SDK1 SDK2 SEC14L1 SEC24A SEC24D SEC31A SEC63 SEL1L SEL1L3 SELENOP SEMA3C SEMA4D SEMA5A SEPTIN11 SEPTIN6 SEPTIN7 SERPINE1 SESN3 SETBP1 SETX SFMBT2 SGCD SGCG SGIP1 SGK1 SGMS1 SH3BGRL SH3BP5 SH3D19 SH3KBP1 SH3RF1 SH3RF3 SHANK3 SHISA9 SHROOM4 SHTN1 SIGLEC1 SIK3 SIPA1L1 SIPA1L3 SKAP1 SKAP2 SLA SLC12A2 SLC16A12 SLC16A7 SLC18A2 SLC1A3 SLC22A3 SLC24A3 SLC25A36 SLC35F1 SLC38A1 SLC38A11 SLC38A12 SLC39A11 SLC40A1 SLC44A1 SLC49A4 SLC7A5 SLC8A1 SLC8A3 SLC9A9 SLC9C1 SLCO2A1 SLCO2B1 SLCO3A1 SLFN12L SLIT2 SLIT3 SMAD6 SMAP2 SMCHD1 SMOC2 SMYD3 SND1 SNED1 SNTB1 SNTG2 SNX29 SNX6 SOBP SORBS1 SORBS2 SORCS1 SORT1 SOX5 SOX6 SP100 SP110 SP140 SPARC SPARCL1 SPATA6 SPATS2 SPECC1 SPHKAP SPIDR SPOCK1 SPON2 SPRED1 SPTBN1 SREBF2 SRGAP1 SRGAP2 SRGN SRL SRPK2 SSBP2 SSH2 ST6GAL1 ST6GALNAC3 ST6GALNAC5 ST8SIA1 ST8SIA6 STAB1 STAG1 STARD13 STAT1 STAT4 STEAP1B STEAP4 STIM1 STIP1 STK10 STK17B STK33 STK39 STK4 STOX2 STRBP STX3 STX7 STXBP5 STXBP6 SULF1 SUMF1 SVEP1 SVIL SYK SYNE1 SYNE2 SYNPO2 SYTL3 TACC1 TACC2 TAGLN TANC1 TAOK3 TBC1D1 TBC1D14 TBC1D22A TBC1D4 TBC1D5 TBC1D9 TBCD TBCEL TBL1XR1 TBX2 TBX20 TBXAS1 TC2N TCF12 TCF4 TCF7L1 TCF7L2 TECRL TEK TENM2 TENM3 TENT2 TENT5A TENT5C TESPA1 TET3 TFEC TFPI TFPI2 TFRC TGFBR2 TGFBR3 THBS4 THEMIS THRB THSD4 THSD7A TIMP3 TJP1 TLE1 TLK1 TLL1 TLN2 TLR2 TMEM108 TMEM117 TMEM131L TMEM132C TMEM156 TMEM178B TMEM51 TMEM65 TMEM71 TMTC1 TNFAIP2 TNFAIP8 TNIK TNNI3 TNNI3K TNNT2 TNRC6B TNS1 TNS3 TNXB TOP6BL TOX TOX2 TP53INP1 TPD52 TPM1 TPM4 TPO TRAF3 TRAM2 TRDN TRIO TRPM2 TRPS1 TSC22D3 TSHZ2 TSPAN18 TSPAN5 TTC28 TTC3 TTC39C TTN TVP23C TXK TXNDC11 TXNDC5 TXNIP UACA UBASH3B UBC UBE2E2 UNC5C USP24 USP48 USP6NL UST UTRN UVRAG VAV3 VCAN VEGFC VGLL4 VIT VMP1 VOPP1 VPS13B VWA5A VWA8 VWC2 VWF WARS1 WDFY2 WDFY3 WDFY4 WIPF1 WNK2 WNT5B WWOX WWP1 WWTR1 XAF1 XBP1 XIRP2 XKR4 XPR1 XRN1 XYLT1 YES1 ZBTB16 ZBTB20 ZBTB46 ZBTB7C ZC3HAV1 ZCCHC7 ZEB1 ZEB2 ZFAND3 ZFHX3 ZFPM2 ZHX2 ZNF215 ZNF385D ZNF423 ZNF521 ZNF536 ZNF704 ZNF831 ZSWIM6

Column: pnas.2424534122.sd01.xlsx-Table_S1-gene
Genes (1378): A2M ABCA1 ABCA10 ABCA6 ABCA8 ABCA9 ABCB1 ABCC1 ABCC9 ABI3BP ABLIM1 ABLIM3 ABTB3 ACACB ACER3 ACOT11 ACOXL ACSL1 ACSL4 ACSM3 ACSS3 ACTA2 ACTC1 ACTN1 ACTN2 ADAM12 ADAM19 ADAM28 ADAMTS12 ADAMTS9 ADAMTSL1 ADAMTSL3 ADAP2 ADCY5 ADD3 ADGRB3 ADGRE2 ADGRE5 ADGRF5 ADGRG6 ADGRL3 ADGRL4 ADK ADPRHL1 ADRA1A AFAP1L1 AFDN AFF1 AFF2 AFF3 AGAP1 AGK AIG1 AKAP13 AKAP6 AKAP9 AKNA AKT3 ALCAM ALK ALOX5 ALPK2 ANK2 ANK3 ANKRD1 ANKRD11 ANKRD12 ANKRD28 ANKRD44 ANKS1A ANKS1B ANO2 ANO5 ANTXR1 AOAH AOPEP AP1S3 AP2A2 APBB1IP APBB2 APP ARAP2 ARB2A ARHGAP10 ARHGAP15 ARHGAP18 ARHGAP21 ARHGAP22 ARHGAP24 ARHGAP26 ARHGAP29 ARHGAP31 ARHGAP42 ARHGAP44 ARHGAP6 ARHGEF17 ARHGEF18 ARHGEF28 ARHGEF3 ARHGEF6 ARHGEF7 ARID1B ARID5B ARL15 ASAP1 ASAP2 ASTN2 ATG7 ATM ATOSA ATP10A ATP1B3 ATP2A2 ATP2B1 ATP6V0A2 ATP8B1 ATP8B4 ATRN ATXN1 AUTS2 BACE2 BACH1 BACH2 BAG3 BANK1 BAZ2B BCAS3 BCAT1 BCL11A BCL11B BCL2 BCL2L11 BICC1 BICD1 BLK BLNK BMP2K BMP5 BMP6 BMPER BMPR1A BMPR2 BMX BNC2 BTNL9 C7 CACNA1A CACNA1C CACNA2D1 CACNB2 CADM1 CADM2 CADPS CADPS2 CALCRL CALD1 CAMK1D CAMK2D CAMK4 CARD11 CARMIL1 CASK CASP10 CASQ2 CAV1 CBLB CCDC102B CCDC141 CCDC3 CCDC80 CCDC85A CCDC88A CCDC88C CCDC91 CCL3 CCL4 CCND3 CCNY CCSER1 CD163 CD163L1 CD22 CD226 CD247 CD34 CD36 CD38 CD44 CD74 CD83 CD86 CD96 CDC14A CDC42BPA CDC42SE2 CDH11 CDH13 CDH19 CDH2 CDH5 CDH6 CDIN1 CDK14 CDK15 CDK17 CDKAL1 CELF2 CEMIP2 CENPP CEP112 CEP128 CEP85L CERS6 CFAP54 CFH CFLAR CGNL1 CHD9 CHL1 CHODL CHORDC1 CHPT1 CHRM2 CHST11 CHST15 CHSY1 CHSY3 CIITA CKMT2 CLEC2D CLIC4 CLIC5 CLMN CLNK CMIP CMKLR1 CMTM8 CMYA5 CNOT6L CNTNAP2 COBL COBLL1 COL12A1 COL15A1 COL18A1 COL19A1 COL1A1 COL1A2 COL21A1 COL24A1 COL28A1 COL3A1 COL4A1 COL4A2 COL4A3 COL4A4 COL5A1 COL5A2 COL5A3 COL6A1 COL6A3 COL6A6 COL8A1 COLEC12 CORIN CPA3 CPE CPEB4 CPED1 CPM CPPED1 CPQ CPVL CRADD CREB3L2 CRIM1 CRISPLD2 CRTC3 CRYBG1 CSF1R CSF2RA CSGALNACT1 CTDSPL CTNNA3 CTNNB1 CTNNBL1 CTNND1 CTNND2 CTSB CTSC CTSS CTTNBP2 CYBB CYRIA CYRIB CYTH1 CYTH3 CYTIP CYYR1 DAAM2 DAB2 DACH1 DAPK1 DAPK2 DCBLD1 DCC DCLK1 DCN DCP1B DDR2 DENND1A DENND1B DENND2A DENND4A DENND5B DES DGKB DGKD DGKG DGKH DIAPH2 DIP2B DIP2C DIPK1A DIPK2B DISC1 DLC1 DLG2 DMD DMXL1 DMXL2 DNAAF9 DNAJB1 DNAJB6 DNAJC1 DNM3 DOCK1 DOCK10 DOCK11 DOCK2 DOCK3 DOCK4 DOCK5 DOCK6 DOCK8 DOCK9 DPF3 DPY19L2 DPYD DST DSTN DTHD1 DTNA DYNC2H1 DYSF EAF2 EBF1 EBF2 ECHDC2 EDA EDNRA EEPD1 EFNA5 EGFL7 EGFLAM EGFR EHBP1 EIF2AK3 EIF4G3 ELK3 ELL2 ELMO1 ELN ELOVL5 EMB EMC10 EMCN EML1 EML4 ENG ENPEP ENPP3 EPAS1 EPB41 EPB41L1 EPB41L2 EPB41L3 EPB41L4A EPHA3 EPS15 EPS8 EPSTI1 ERBB4 ERC1 ERG ERN1 ESR1 ESRRG ESYT2 ETS1 ETV6 EVA1C EVL EXOC4 EXOC6B EXT1 EYA4 EYS EZR F13A1 F8 FAAH2 FAM107B FAM110B FAM13A FARP1 FAT1 FBLN1 FBLN5 FBN1 FBN2 FBXL7 FBXO40 FBXW7 FCHO2 FCHSD2 FCRL1 FCRL5 FER FGD2 FGF1 FGF12 FGF14 FHIT FHL2 FHOD3 FIGN FILIP1 FKBP5 FLI1 FLNA FLNB FLRT2 FLT1 FMN1 FMNL2 FMO2 FN1 FNBP1 FNDC3A FNDC3B FOXN3 FOXO1 FOXO3 FOXP1 FOXP2 FREM1 FRMD3 FRMD4A FRMD4B FRMD5 FRY FRYL FUT8 FYB1 FYN GAB1 GAB2 GALNT17 GALNT18 GALNT2 GARRE1 GAS2 GAS7 GATA2 GATA4 GBF1 GBP2 GCNT1 GFOD1 GHR GINS3 GJC1 GLCCI1 GLI3 GLIS3 GMDS GNA12 GNA14 GNAI1 GNAQ GNG2 GNG7 GNLY GNPTAB GPBP1 GPC5 GPC6 GPHN GPM6B GPR155 GPRIN3 GRAMD1B GRAP2 GRB10 GRB2 GRIK2 GRIK4 GRIP2 GRK3 GRK5 GRM8 GSAP GSE1 GSN GUCY1A1 GUCY1A2 GUCY1B1 GULP1 HACD1 HAVCR2 HCK HDAC9 HDC HDLBP HECW2 HEG1 HELZ HERPUD1 HIP1 HIPK2 HIVEP2 HLA-DPB1 HLA-DQA1 HLA-DQB1 HLA-DRB1 HM13 HMCN1 HNMT HNRNPC HOMER1 HPGD HPGDS HRH1 HS2ST1 HS6ST1 HSH2D HSP90AA1 HSP90AB1 HSP90B1 HSPA12A HSPA1A HSPA1B HSPA4 HSPB1 HSPD1 HSPG2 HSPH1 IFI16 IGF2R IGFBP7 IGSF21 IKZF1 IKZF2 IKZF3 IL12RB2 IL18R1 IL18RAP IL1R1 IL1RAPL1 IL1RAPL2 IL6ST IL7R IMMP2L INPP4A INPP4B INPP5D INSC IQCB1 IQGAP2 IQSEC1 IRAG1 IRAK3 IRF4 IRF8 ITCH ITGA1 ITGA4 ITGA6 ITGA8 ITGA9 ITGAL ITGAX ITGB8 ITK ITPR1 ITPR2 ITSN1 JAK2 JARID2 JAZF1 JCHAIN JMJD1C JPH2 KALRN KANK1 KAZN KCNMA1 KCNMB2 KCNMB4 KCNQ1 KCNQ5 KCNT2 KDM4C KDR KHDRBS2 KIAA1217 KIAA1549 KIAA1671 KIF21A KIRREL3 KIT KITLG KLF12 KLHL23 KLHL29 KLHL6 KLHL7 KLRD1 KLRF1 KLRK1 KNTC1 KSR2 KYNU L3MBTL4 LAMA2 LAMA3 LAMA4 LAMB1 LAMC1 LARGE1 LARP1B LCP1 LCP2 LDB2 LDB3 LDLRAD3 LDLRAD4 LEF1 LEPR LGI4 LGMN LHFPL6 LIFR LIMCH1 LINGO2 LMO4 LMO7 LMOD1 LMOD2 LNX1 LPAR1 LPL LPP LRBA LRMDA LRRC2 LRRC4C LRRFIP2 LRRK1 LRRK2 LRRTM3 LRRTM4 LSAMP LTBP1 LYN LYST MACF1 MACROD2 MAF MAGI1 MAGI2 MAMDC2 MAML2 MAML3 MAN1A1 MANBA MAP1B MAP2 MAP3K20 MAP4 MAP4K4 MAPK10 MAST4 MATN2 MB MBNL1 MBNL2 MBP MCAM MCC MCF2L MCTP1 MCTP2 ME1 MECOM MED13L MEF2A MEF2C MEI1 MEIS2 MERTK MFGE8 MGAT4C MGAT5 MGLL MICAL3 MID1 MITF MLIP MLPH MMP16 MOB4 MON2 MPP3 MPPED2 MPRIP MRC1 MROH7 MS4A1 MS4A2 MS4A4A MS4A4E MS4A6A MSI2 MSR1 MSRA MSRB3 MTDH MTSS1 MTUS2 MVB12B MYBL1 MYBPC3 MYCBP2 MYH11 MYH6 MYH7 MYH7B MYL2 MYL3 MYLK MYLK3 MYO10 MYO16 MYO18B MYO1B MYO1D MYO1E MYO1F MYO5A MYO6 MYOCD MYOM1 MYOM2 MYOM3 MYOZ2 MYPN MYRIP NAALADL2 NALF1 NAMPT NAV2 NAV3 NBEAL1 NCALD NCAM1 NCAM2 NCK2 NCKAP5 NCOA1 NCOA3 NDRG4 NDUFAF6 NEBL NEDD9 NEGR1 NELL2 NEURL1B NEXN NFASC NFAT5 NFATC2 NFATC3 NFIA NFIB NHS NIBAN1 NIBAN3 NKAIN3 NLGN1 NLK NLRC5 NNT NOSTRIN NOTCH3 NOTCH4 NPAS3 NPL NPR3 NR2F2 NR4A1 NRAP NRG1 NRG3 NRK NRP1 NRXN1 NRXN3 NTM NTN4 NTRK2 NTRK3 NUDT4 NUGGC NUMB NXN OBSCN OGT OPCML OSBPL10 OSBPL3 OSBPL8 P2RX1 P2RY14 P2RY8 PACRG PACS1 PACSIN2 PAG1 PALLD PALM2AKAP2 PALMD PAPPA PARD3 PARD3B PARP14 PARP15 PARP4 PARP8 PATJ PAX5 PBX1 PCDH15 PCDH7 PCDH9 PCED1B PCMTD1 PCNX1 PCNX2 PCSK2 PCSK6 PDE1A PDE1C PDE3A PDE3B PDE4B PDE4D PDE4DIP PDE5A PDE7A PDE7B PDE8A PDGFB PDGFC PDGFD PDGFRA PDGFRB PDK1 PDK4 PDLIM5 PDZD2 PDZRN3 PEAK1 PEBP4 PECAM1 PELI1 PELI2 PFKFB3 PGM5 PHACTR1 PHACTR2 PHF20 PHLDB1 PICALM PID1 PIK3AP1 PIK3C2A PIK3R3 PIK3R5 PIK3R6 PIM2 PIP4K2A PIP5K1B PITPNC1 PKD1L1 PKHD1L1 PKP2 PKP4 PLA2G5 PLCB1 PLCB4 PLCE1 PLCG2 PLCL1 PLCXD3 PLEKHA2 PLEKHA5 PLEKHG1 PLPP1 PLPP3 PLS3 PLSCR4 PLXDC2 PLXNA2 PLXNA4 PODXL POSTN POU2AF1 POU2F2 PPARG PPARGC1A PPFIBP1 PPM1H PPM1K PPM1L PPP1R12A PPP1R12B PPP1R16B PPP1R9A PPP2R2B PPP2R3A PPP2R5C PPP3CA PPP3CC PRAG1 PRDM1 PRDM16 PRDM2 PRELID2 PREX2 PRF1 PRICKLE1 PRIM2 PRKAA2 PRKCA PRKCB PRKCE PRKCH PRKCQ PRKD1 PRKG1 PRKN PRKX PRR16 PSD3 PSTPIP2 PTEN PTGES3 PTK2 PTK2B PTPN1 PTPN12 PTPN2 PTPN22 PTPRA PTPRB PTPRC PTPRD PTPRG PTPRJ PTPRK PTPRM PTPRZ1 PXDNL PYHIN1 PZP QKI RAB27B RAB30 RAB31 RAB8B RABGAP1 RABGAP1L RAI14 RALGAPA2 RALGPS2 RALY RALYL RAMP3 RAP1A RAP1B RAP1GAP2 RAPGEF1 RAPGEF2 RAPGEF4 RAPGEF5 RAPGEF6 RAPH1 RASA2 RASA3 RASAL2 RASGEF1C RASGRF2 RASGRP3 RBFOX1 RBFOX2 RBM20 RBM24 RBM47 RBM6 RBMS2 RBMS3 RBPJ RBPMS RCAN2 RELN RERE RERG RESF1 RETREG1 RGCC RGL1 RGS13 RGS5 RGS6 RHBDD1 RHEX RHOH RHOJ RIN2 RIN3 RIPOR2 RIPOR3 RNF13 RNF130 RNF144B RNF149 RNF150 RNF152 RNF19A RNF213 ROBO1 ROR1 RORA RPS6KA2 RPS6KA5 RRBP1 RTN1 RUBCNL RUNX1 RUNX1T1 RUNX3 RYR2 RYR3 SAMD3 SAMD4A SAMHD1 SAMSN1 SASH1 SAT1 SBF2 SCFD1 SCLT1 SCML4 SCN3A SCN5A SCN7A SCN9A SDC2 SDK1 SDK2 SEC14L1 SEC24A SEC24D SEC31A SEC63 SEL1L SEL1L3 SELENOP SEMA3C SEMA4D SEMA5A SEPTIN11 SEPTIN6 SEPTIN7 SERPINE1 SESN3 SETBP1 SETX SFMBT2 SGCD SGCG SGIP1 SGK1 SGMS1 SH3BGRL SH3BP5 SH3D19 SH3KBP1 SH3RF1 SH3RF3 SHANK3 SHISA9 SHROOM4 SHTN1 SIGLEC1 SIK3 SIPA1L1 SIPA1L3 SKAP1 SKAP2 SLA SLC12A2 SLC16A12 SLC16A7 SLC18A2 SLC1A3 SLC22A3 SLC24A3 SLC25A36 SLC35F1 SLC38A1 SLC38A11 SLC39A11 SLC40A1 SLC44A1 SLC49A4 SLC7A5 SLC8A1 SLC8A3 SLC9A9 SLC9C1 SLCO2A1 SLCO2B1 SLCO3A1 SLFN12L SLIT2 SLIT3 SMAD6 SMAP2 SMCHD1 SMOC2 SMYD3 SND1 SNED1 SNTB1 SNTG2 SNX29 SNX6 SOBP SORBS1 SORBS2 SORCS1 SORT1 SOX5 SOX6 SP100 SP110 SP140 SPARC SPARCL1 SPATA6 SPATS2 SPECC1 SPHKAP SPIDR SPOCK1 SPON2 SPRED1 SPTBN1 SREBF2 SRGAP1 SRGAP2 SRGN SRL SRPK2 SSBP2 SSH2 ST6GAL1 ST6GALNAC3 ST6GALNAC5 ST8SIA1 ST8SIA6 STAB1 STAG1 STARD13 STAT1 STAT4 STEAP1B STEAP4 STIM1 STIP1 STK10 STK17B STK33 STK39 STK4 STOX2 STRBP STX3 STX7 STXBP5 STXBP6 SULF1 SUMF1 SVEP1 SVIL SYK SYNE1 SYNE2 SYNPO2 SYTL3 TACC1 TACC2 TAGLN TANC1 TAOK3 TBC1D1 TBC1D14 TBC1D22A TBC1D4 TBC1D5 TBC1D9 TBCD TBCEL TBL1XR1 TBX2 TBX20 TBXAS1 TC2N TCF12 TCF4 TCF7L1 TCF7L2 TECRL TEK TENM2 TENM3 TENT2 TENT5A TENT5C TESPA1 TET3 TFEC TFPI TFRC TGFBR2 TGFBR3 THBS4 THEMIS THRB THSD4 THSD7A TIMP3 TJP1 TLE1 TLK1 TLL1 TLN2 TLR2 TMEM108 TMEM117 TMEM131L TMEM132C TMEM156 TMEM178B TMEM51 TMEM65 TMEM71 TMTC1 TNFAIP2 TNFAIP8 TNIK TNNI3 TNNI3K TNNT2 TNRC6B TNS1 TNS3 TNXB TOP6BL TOX TP53INP1 TPD52 TPM1 TPM4 TPO TRAF3 TRAM2 TRDN TRIO TRPM2 TRPS1 TSC22D3 TSHZ2 TSPAN18 TSPAN5 TTC28 TTC3 TTC39C TTN TVP23C TXK TXNDC11 TXNDC5 TXNIP UACA UBASH3B UBC UBE2E2 UNC5C USP24 USP48 USP6NL UST UTRN UVRAG VAV3 VCAN VEGFC VGLL4 VIT VMP1 VOPP1 VPS13B VWA5A VWA8 VWC2 VWF WARS1 WDFY2 WDFY3 WDFY4 WIPF1 WNK2 WNT5B WWOX WWP1 WWTR1 XAF1 XBP1 XIRP2 XKR4 XPR1 XRN1 XYLT1 YES1 ZBTB16 ZBTB20 ZBTB46 ZBTB7C ZC3HAV1 ZCCHC7 ZEB1 ZEB2 ZFAND3 ZFHX3 ZFPM2 ZHX2 ZNF215 ZNF385D ZNF423 ZNF521 ZNF536 ZNF704 ZNF831 ZSWIM6

Column: pnas.2424534122.sd10.xlsx-Human_Database-Gene_names
Genes (60): AEBP2 ALDH18A1 AMMECR1 BANF1 BMS1 C18orf63 CALML5 CASP14 CCN6 CDC7 DCD DLK1 EPB42 FABP5 FAXDC2 FLG FN1 GDF7 GLUL H3-7 H4C1 HRNR KLK7 KPLCE KPRP LGALS7 LILRA1 LRAT LYZ MACIR MAST4 MPHOSPH8 MYO15A NFIB NPAT NUCLEOLIN OBI1 OR6C65 PMFBP1 PRSS3 RALA RPL35A RTN1 S100A8 S100A9 SELL SH3PXD2A SHPRH SHROOM3 SPARCL1 SPTBN1 ST14 STX3 TMEM177 TTC22 TTLL11 UCKL1 UEVLD ZBED4 ZNF285
